Paper: PMC12334212
Source: Rummagene, which extracts columns of genes from supplementary tables. Genes are given as human symbols even where the study used another organism, and not in the table's order.

Column: cm-98-358.nxml-Table_I-Gene
Genes (5): ATP10B CDH1 STK38 EPCAM CEACAM5
